Gene lists read by software from the paper's tables and supplementary files (Rummagene). Names were converted to human gene symbols, whatever the organism studied; row order is not kept.

Genes (14): RPS25, RPS5, RPS15, RPS23, RPS13, RPS26, RPS24, RPS21, RPS20, RPS16, RPS19, PSMD1, RPS17, RPS18
Column: nursrep-12-00088.nxml--Unnamed_0
Caption: expressions. Some descriptors used were indexed terms from their databases; others were natural language. **Table 3**  Syntaxes of combined descriptors in the scientific database searchS1S2S3S4S5S6S7S8S9S10S11S12S13S14S15S16S17S18S19S20S21S22S23MedlineS24S25S26

Paper: PMC9786360
